Paper: PMC6738113 (part 1 of 9)
Gene lists read by software from the paper's tables and supplementary files (Rummagene). Names were converted to human gene symbols, whatever the organism studied; row order is not kept.

Column: 41416_2019_477_MOESM3_ESM.xlsx-No_matches_with_PRIMES_network-Reference_network_-_HCT116; 41416_2019_477_MOESM3_ESM.xlsx-No_matches_with_PRIMES_network-Reference_network_-_HKE3
Caption: were performed and confirmed the expected KRAS genotype in each cell line (Supplementary Table **1**)  Supplementary Table 1
Genes (93): RAB5A, RALB, LYN, FGFR1, MAP2K5, MAP4K1, ELK4, MTA2, CAV2, CAV1, ELK1, BMX, RPS6KA1, SRC, PRKCB, TNK2, PRKCI, ABI1, PTPRR, MAPK8, RIN1, MAP3K14, SH3BGRL, HCK, PDPK1, LCK, DUSP6, DUSP4, BAD, PRKCZ, SHOC2, PTK6, PTPN6, PRKD1, NME1, CDC42, PRKCE, MAPK3, MAP2K1, NME1-NME2, MAPK7, GRB7, BLK, SH3KBP1, RAC1, CSK, CRK, FGR, RAF1, SH3GL3, SHC1, SOCS1, BRAF, NCK1, PEBP1, GRB2, YWHAE, CASP9, RHOA, RASA1, CAMK2A, AKT1, SH2D3C, PXN, MAP3K7, RIPK1, MAPK1, RALBP1, AXL, YES1, GAB1, ARAF, PRKCA, EGFR, DOK2, MAP2K2, RPS6KA3, HDAC1, DUSP1, MAPK14, GAB2, RPS6KA2, PRKAR1A, KLF11, PAK1, PTPN12, FYN, GRB10, VAV1, PRKCG, SNCA, MYLK2, MAP2K3

Column: 41416_2019_477_MOESM3_ESM.xlsx-No_matches_with_PRIMES_network-Unnamed_1
Caption: were performed and confirmed the expected KRAS genotype in each cell line (Supplementary Table **1**)  Supplementary Table 1
Genes (1281): MYO5C, ABCD3, TMEM14C, EIF5, CSNK1E, MTA1, RIOX2, PTS, FRMD6, RCC1, CHD5, PRKCD, WDR26, CDC37, ACTG1, USP15, S100A7, RPS6KA1, MRPS17, SLC16A3, DSP, TUBB2A, NRAS, RAD23B, CAMSAP3, DOCK5, VPS37B, ZFP91, ARHGDIA, SLC25A6, POLE, ABCE1, SAFB, CS, HSPA5, CCDC88C, MAP4K1, RPL38, PGM3, RPS6KA3, HSPA8, TTC17, ERH, MRPS24, EPS15, HSPH1, SEC61A1, CAD, RIOK2, RBM25, MTMR14, NUCLEOLIN, ILK, LARP4, PSMC1, THAP11, ANKS1A, YWHAH, GCAT, PDCD4, H2AC14, RPL11, TANC2, SLC4A7, SPATS2L, GNAI1, HNRNPL, HSPE1, RPL27, CRKL, CBX1, CAPRIN1, SGPL1, TUBA3E, SPTLC1, TOP1, SACK1D, MAP3K2, TLCD1, YWHAQ, NAPRT, LBR, ARHGAP42, H2BC9, LTA4H, HNRNPA1, AGK, RUVBL2, CCT8, SND1, ARMC6, RPUSD3, MCM7, HNRNPK, AMY1A, MTCH1, PPP4R1, SLC3A2, MAP2K1, CCAR2, TUBB4A, ABHD14B, IPO8, CTPS1, TJP1, PIK3R2, HSP90AB1, ADRM1, TK1, SRC, PPP2R1A, MAGEE1, ARHGEF19, CAPN2, NFKB2, CYFIP1, PKP2, PRDX2, CFAP65, VAPB, PLK1, YWHAE, PTCD2, SCO1, PON2, MTCH2, TIMM13, RBM3, CSK, PHLDA1, APRT, DSG1, MAP2K5, RPL10, RRP9, MAP3K6, SEC61A2, TJP2, TMSB4X, TMCO1, RPUSD4, S100A4, ATP5F1D, MYO6, DDX24, PRKAR1A, RPL7A, HADHB, EPB41L4B, RPL35, SERPINB9, HNRNPH3, PDCL3, MRPS14, KLF11, PABPC3, RIN1, KPNB1, UHRF1, LIMA1, IQGAP3, CSNK2A3, RPL24, ARHGAP12, EEF1B2, H2BC17, FGFR1, GAB1, DOCK4, PFDN2, TNPO1, MAPKAPK3, RPL15, USP9Y, PFDN4, ACSL4, NF1, CD2AP, NEMF, HCK, ATP5MF, ABHD10, SLC25A22, SMN1, ATP5PO, GCC2, MAPK1, RALA, NCKAP1, H2AC11, ACSL5, SLIRP, TUFM, HAT1, RPL21, MRPL32, KRR1, TRAP1, UBA1, CAPZA1, DOCK1, EIF1AY, AP2B1, H2BC5, MTDH, ASNS, PTK2, OLA1, SYNJ2, PES1, SRRM1, GSN, SLC39A10, GTPBP4, TRIM26, ACTB, RRS1, VAV1, TAF4, ACTR2, PAK1, PEBP1, EEF1A1, PSMC3, PSMD3, PIK3C2B, RBM28, H2AC12, PIK3C2A, TWF2, TELO2, IGF2BP3, SF3A1, TFAM, KIAA1614, PTPRF, USP11, MAP3K7, RPS6KA2, WDR6, VARS1, PRMT5, E2F7, PTK2B, CTNNA1, PLOD1, PFDN5, EIF2S1, RPS13, ATP5MG, RPL37, EMC2, SDF2L1, USP7, DLG1, CBLB, DCTN4, NCK1, CUL7, FARP2, MRPL53, RTKN2, PPL, RARS1, MAP2K3, TUBG2, RPL31, RALB, GAREM1, ALCAM, SLC25A12, NCLN, CHUK, CORO2A, PRPSAP1, ACTR3, CDC5L, YES1, C1QBP, CCT5, PRKCA, H1-3, KIAA2013, MAPK3, RAP1A, MYBBP1A, LMNA, RPS11, FLII, RBFOX2, MRPS5, ECH1, SNRPN, MYCBP, LLGL2, ITPRID2, SNRPB, CDK12, PRMT1, PIK3CB, RIOK3, AGRN, EIF5A2, FARSB, UBR4, PRAG1, HNRNPR, SLC7A5, DHX9, RPL18A, FANCI, MRPS33, TUBGCP4, LDLR, ROCK2, TRA2B, HDAC1, HIGD1A, ITSN2, FAM3C, NTMT1, HNRNPA0, SOCS1, BTF3, UBE4A, PARP1, PSTPIP2, SLC25A18, SSR4, TRIM28, WDR43, TRAF2, RPN1, PSAP, CDC20, SRSF7, ACTBL2, RPL13A, PLEC, RIPK1, RPL13, CYFIP2, SUN2, CHAF1B, ATP5PF, RAP1B, MRPS27, SEPTIN9, HSPA4, TUBA1B, RTCA, DNMBP, LSR, FLNC, BCL2L1, BCAR1, EIF6, PIK3AP1, TNK2, GAR1, YWHAB, SVIL, PTPN6, RPS20, ARHGEF7, PKP3, H2BC15, H2BC12, NPM3, CTNNB1, TUBG1, DUSP9, RPS21, TMPO, SLC25A10, SERPINI2, PFKFB3, MAT2A, CD59, PABPC4, LRRC59, UBE2O, MCM4, RPLP1, ROCK1, MAPKAPK2, PTCD1, TMED7, GEMIN5, CAV1, ATP5PB, RPL5, HSD17B10, DBN1, SH3BP1, CALM1, GNG12, LIN7C, MYLK, FKBP1A, TUBB, MAD2L1, PHLDA2, TFB1M, CYC1, GAK, COX7A2, AIMP2, PPP2R2D, GOT1, RAP1GAP, PSMD14, FGR, PRKCB, COMT, RHOC, RPLP2, MRPL50, G3BP1, TIMM9, NES, CP, MRPS15, AP2S1, SHC1, BDH1, DHCR24, SRSF5, POR, SNCA, GOT2, MYLK2, AGPAT4, PKD1, GBF1, FAM110C, PSMD2, SRSF2, ARAP1, TMEM33, RPL6, ERBIN, ATP5MK, FAT1, AIFM1, PRKAA1, ICMT, FKBP5, PTBP1, HSD17B12, CCAR1, SPTBN4, DNM1, JPT1, H2BC11, ATP5F1A, WWC1, EGFR, POLR2L, SUGT1, TIMM44, MYO1B, HNRNPC, CYCS, CPT1A, PCBP3, RBBP7, MRPS22, SAPCD2, HNRNPDL, TRUB2, RPL12, TMSB10, PYCR1, STIM2, ATP5IF1, ARGLU1, WASL, LMNB2, DAB2IP, HPRT1, LUC7L3, TOMM22, FAM162A, H2AC6, ACTN4, HOOK2, NME2, DIMT1, H2AC25, EXOC4, SYNCRIP, HSPD1, PDP1, CDK11A, ARPC5L, SLC25A11, CAVIN1, MRPL55, DDX21, ZNG1F, NAP1L1, EIF5AL1, CALML5, KNL1, EPN3, GLO1, GTF2B, ELOB, CEP192, HMGN3, PANK2, ERLIN1, CHAF1A, AGAP3, H2BC14, RPL23A, SLC25A5, POLD1, PIK3R4, AQR, HDLBP, VCP, LRPPRC, XPO1, ALDH3A2, SLC25A40, H2AZ2, RAB6A, DGCR2, MRPS18C, DNM3, COP1, PCK2, SRP19, RPL39, KSR1, DEK, PTDSS1, H2BC1, DAP3, SNRPF, SNX18, GTF2I, CAPNS1, MRPL12, PSMC6, DDX39B, PRKCZ, RAC1, PAK6, PLIN3, RBBP4, H2AC18, BIRC6, RPL32, MRPS34, PRPSAP2, HSD17B11, ADAR, MAPK7, PTPN12, CTSB, RPS26, ACAP2, MOGS, MCM5, MRTFA, TIMMDC1, KIF11, SCRIB, SLC39A7, RCN2, CLTC, ATXN2, CCNY, CORO1C, BRIX1, DCP1A, LRCH1, NHSL1, SH3GL3, FARSA, GLUD2, COXFA4, MCM3, STAU1, PSME3, ARPC1A, GPC1, TALDO1, DDB1, IKBKG, RIF1, TMEM14B, TMEM160, SEPTIN10, H3C1, ARHGEF6, BYSL, FGF2, MAPK8, MAPK14, KRAS, PRKD1, PDPK1, RPS15, UQCRB, ARHGAP17, GTF3C5, VIM, ADK, UBE2NL, PSMA7, DDX50, EIF4A1, MZT2B, PLBD2, PRKAR1B, SURF4, CHCHD4, EMD, PDXDC1, NDUFS2, DNAJA2, H2AZ1, RPS8, DNAAF5, TMX1, GATAD2B, MPP7, RCL1, H2AJ, RAF1, DHCR7, SUMO2, ALDH18A1, ARPC2, PCBP2, PPP4C, WIPF2, SSBP1, RPL26, TPR, ASAP2, CAMK2A, BLK, YWHAZ, MRPS6, H2BC12L, SEC61B, CHD4, TPP2, IMMT, VBP1, FXR1, EIF1AX, EIF3J, EXOSC1, RBFOX3, ASPH, DPM1, CRTAP, H3-3A, IVNS1ABP, SERPINB1, EIF5A, SSR1, HSPB1, CSNK1A1, EPB41L2, CDH3, ARPC3, PPP2R1B, PSMC2, H4C1, PLS3, C1orf35, PTPRR, MAP3K5, LLGL1, PRKCG, DCAF1, STK39, RP9, AP3S1, AP2A1, ACLY, TUBA3C, SEPTIN7, MT-ND4, SRRM2, SNRPD1, PRDX5, HUWE1, LARP1, HSPBP1, RPL28, WDR13, TPT1, CLN6, PFDN1, DHX33, NUP160, CHD3, CRK, PTPN11, ERGIC2, SH3KBP1, HMGN2, PAK2, NUP188, PSMD11, ASAP1, PDCD2L, MRPS35, GEMIN4, MRPL49, UQCR10, G6PD, DRG1, HSP90AA1, RHOA, PKP1, WARS1, H1-4, PRPF19, HNRNPU, DNAJA3, MICALL1, EXOSC3, MRPS23, CASP9, PABIR2, AXL, NOLC1, PRPS2, ANKS1B, CBX3, MDH2, H3-5, FANCD2, EIF4A2, TIMM50, HDAC2, BRCC3, RALY, PRPF31, DDX28, ELK1, KHDRBS1, UBE2N, DDX19B, USP9X, RIOK1, POP7, WNT16, GRN, NCAPD2, DDX6, QPCT, POLR2A, ELK4, EEF1E1, TPM4, H2BC18, SORD, HDGF, CDK11B, HIGD1C, ATP5PD, IQGAP1, MRPS26, AKAP11, ESD, SERBP1, CSNK2A1, GAB2, CEP89, CEPT1, DDX20, SOS2, GRB10, NAP1L4, POLRMT, TM9SF3, NPM1, PRKCI, H2AX, PPP2R5C, HNRNPAB, ABI1, PCBP1, DERL1, PPP2R5E, ARL1, BCCIP, DDA1, NME1, FBL, AP2M1, EIF2S2, HMGB2, UBA52, COPRS, U2AF1, REPS1, TGM3, OCIAD1, FSCN1, TUBA1A, DNAJB11, RPS27, LONP1, AKAP12, TMEM161A, KEAP1, SNRPG, LRRK1, ETFB, MKNK1, SRSF10, EIF2A, SMARCC2, SLC25A3, PSMB6, ARPC5, RPL7, ZNG1E, ARHGEF5, CDK1, BANF1, RPS6KA4, PRKDC, NDUFC2, SDC1, PRDX6, LYN, RPL23, AKT1, RAB5A, SLC35G1, SNRPD2, TNS3, TSG101, TUBGCP3, BAD, KLHL27, HNRNPLL, DNM2, TUBGCP2, SFXN1, DDX46, CMPK1, HADHA, G3BP2, WDR77, RPF2, SART1, MEMO1, MRPS10, DNAJC10, MRPS9, SOS1, MYO5B, SRSF6, RPN2, ZNG1A, GOLT1B, MYO1C, CCP110, CCT2, H3C15, RBFOX1, MRPS21, ABCF2, YBX1, PEAK1, RUVBL1, RANBP10, DSG2, ARPC1B, NIPSNAP2, FTSJ3, PPP2CA, NUBP2, ATP5ME, CISD1, GYS1, RPLP0, ATP2A1, SDC4, SH3BGRL, RPL10L, HSPA1B, RPL34, GIT1, DHX30, HSPA4L, YBX3, RALBP1, NUFIP2, TXNDC12, ARHGEF35, JUP, CSDE1, FYN, AMY2A, HNRNPA1L2, ATP5F1E, EDC3, AKR1A1, CSE1L, DOK2, SEC16A, ARPC4, CFL1, RPL19, RBM39, PARK7, OSBPL8, AP3M1, UQCRH, RASA1, RANBP2, GRWD1, MAP3K14, ZNG1B, RRP15, RPL10A, OBSCN, PELO, FASN, DPP7, LPIN1, STIP1, NAT10, OSBPL11, COQ8A, MTO1, MCU, RPL8, POP1, NEDD8, RPL3, CCT3, MALL, CDC42EP1, TUBA1C, TARDBP, COX6B1, MTA2, ANXA3, UBC, PAFAH1B3, STT3A, EBNA1BP2, MGA, MRPL10, ATIC, RPS27A, SF3B4, PRNP, BCAR3, MCAT, EIF4B, RACK1, EDC4, DUSP4, AKAP8L, PARD3, SLC25A4, NIFK, GNB2, DDX5, NDRG1, H2BC3, PRDX1, HSPA1A, DDX25, TMOD3, DDX18, AMY2B, TMED2, MTAP, CSNK1D, TRIM25, RNPEP, PDCD5, RPL37A, COX6C, FKBP4, MAP2K2, USP10, ATAD3A, H3-4, EEF1G, PDLIM5, TWF1, GNB4, PPP6C, S100A6, PRKCE, SHOC2, SUMO3, U2AF2, ACADVL, DNMT1, PPP2R2A, ZYX, BCLAF1, MRPS28, GIT2, SERPINB8, ATP13A1, MGST1, MRPS25, DIS3, RPS24, PPM1A, ANP32B, HM13, UBB, MBP, CCT7, ETV3, CAV2, BMX, SLC25A1, DDX42, GDI1, NIPSNAP1, ERF, USP27X, RPL14, KDM1A, SFN, CAMK2G, WASF2, TPM3, SLC43A3, TBL2, SMARCA5, TUBB8, RPL36, CACYBP, DNAJA1, VDAC1, ACAT1, ATP5F1B, CNBP, NCK2, GRB7, TRIP6, PABPC1, RPL4, MMS19, H2BC21, GTF3C4, IPO9, PTPRA, DUSP6, NDUFA10, DSTN, H2AC20, CAPZB, TOR1AIP1, H2AC7, IPO5, HPX, ALDH1B1, RPL29, ST14, NUDC, CTTN, VDAC2, CSNK2B, DUSP1, SDF4, SH2B3, PPIA, EEF2, H1-2, RPSA, IPO4, ATP2A2, RPL36A, CDC42SE2, HNRNPA2B1, TBCD, DARS1, ABL1, TRIM27, ACOT9, DCAF8, IARS1, LYAR, VAPA, PXN, ARHGAP32, SH2D3C, TUBB2B, SUPT5H, GRPEL1, TUBB6, MYO1D, TMEM126A, HNRNPM, CLNS1A, CD44, TRMT10C, BAG2, TAMM41, PHACTR4, HMGB1, GSTO1, CHD1, PRKACB, DCP2, EIF4A3, AP2A2, PRPF4, IPO7, ELMO2, ATAD3B, TUBA4A, PSMD7, YWHAG, IMPDH2, KDELR1, PHF5A, SLC29A1, WDR1, ARL2, NOP2, PGAM5, BOLA2, LARS1, SQSTM1, GOPC, CAPZA2, TPP1, SLC4A1AP, RAPGEF1, UQCRC1, NOP56, NDUFC2-KCTD14, STMN1, RSL1D1, WIPF3, FASTKD2, TCP1, PARD6B, GART, BUB3, PNP, HSPA6, ERC1, TVP23B, CCT4, PTPN1, SUZ12, PTK6, LCK, MRPS7, HNRNPCL1, CDCP1, RPS27L, CARM1, GLYR1, ERRFI1, RPL18, CDC42, ARAF, MEPCE, RPL22L1, PLPBP, MT-CO1, PLAU, PRKACA, CCT6A, EPCAM, EHD2, FDFT1, IGF2BP2, HMGA1, MRPL57, PARS2, PSMC5, HNRNPA3, PPM1G, BLVRB, PFDN6, GPC4, IQGAP2, PPP3CB, CAMK2D, PHB1, PURB, GLG1, MAP3K15, RPL9, H1-10, GPS2, NOC2L, GCN1, TCF25, CARMIL1, FNTA, PPM1B, AHSG, GRB2, SUCLG1, RAB6B, MRPS31, PHB2, H2BC13, ALDOC, PSAT1, CBL, TUBB4B, OTUD4, ELOC, PRR5, UQCRC2, PRPS1, SNRPE, RPTOR, BLTP2, NOP58, CORO1B, HPS5, CCDC6, PAICS, ITCH, GRAMD4, UQCRFS1, ARAP3, COX4I1, TRAF3, RPP25L, MAT2B, RPL35A, DHPS, PARD6G, TBC1D9B, ARL6IP4, RAN, H2AC4, P4HB, TBC1D15, PGGT1B, THRAP3, HSPA9, RAP1GDS1, SRBD1, PPP3CA, HACD3, CSNK1A1L, UBR5, TLN1, GNAI2, HSPG2, CALU, H1-0, SEC23B, DDX19A, BRAF, SDHA, S100A7A, PWP1, ADH1C, MRPS2, GNL3, PDIA6, GDI2, MRPL17, GLUD1, ELMO3, MRTFB, ANXA5

Column: 41416_2019_477_MOESM3_ESM.xlsx-No_matches_with_PRIMES_network-Unnamed_3; 41416_2019_477_MOESM3_ESM.xlsx-No_matches_with_PRIMES_network-Unnamed_13
Caption: were performed and confirmed the expected KRAS genotype in each cell line (Supplementary Table **1**)  Supplementary Table 1
Genes (7): CDKL1, APBB3, HMCN1, SLC9A6, COL11A1, DUSP9, ABCG1

Column: 41416_2019_477_MOESM3_ESM.xlsx-No_matches_with_PRIMES_network-Unnamed_6; 41416_2019_477_MOESM3_ESM.xlsx-No_matches_with_PRIMES_network-Unnamed_15
Caption: were performed and confirmed the expected KRAS genotype in each cell line (Supplementary Table **1**)  Supplementary Table 1
Genes (15): DEK, SARAF, EIF2S3, MCM9, PSRC1, AAMP, NONO, ALCAM, CA11, PHB2, RDX, UTP11, TBCK, SQSTM1, RPN2

Column: 41416_2019_477_MOESM3_ESM.xlsx-No_matches_with_PRIMES_network-Unnamed_11
Caption: were performed and confirmed the expected KRAS genotype in each cell line (Supplementary Table **1**)  Supplementary Table 1
Genes (1198): RPL29, ATP5MG, PGAM5, ACTB, PARD3, H4C1, DHCR7, AP2M1, HSPE1, PRPF19, UBB, SCYL2, ZC3HC1, RIPK1, ABL1, ARPC1B, SRSF2, FASN, CTNNB1, PPHLN1, RPL30, RPL14, AKR1A1, CAVIN1, VDAC1, CHD1, TUBGCP4, TPT1, ARHGEF19, SF3B2, PPP4R1, MYO5C, TMEM161A, ETV3, MYCBP, MRPS26, SH3BGRL, NCK2, MYO5A, RNF213, SLC25A6, RAC1, ESD, ILF2, AIFM1, HM13, PRPSAP1, TM9SF3, ARPC2, ARHGAP17, RPS11, PRKACA, CCT5, CAMK2A, CLTC, DNM3, FYN, PPOX, HADHB, CYFIP1, THEM6, VCP, ECH1, GRB2, ACACA, CNP, APOBEC3C, ERCC2, MRPL32, SVIL, UBA52, SUN2, THRAP3, TMEM160, PAK2, ADK, MYO1B, EIF4A3, PFDN5, CYB5B, SLAIN2, ALDH1A3, SUB1, DHX38, LPIN1, CDC42EP1, H1-4, TUBGCP3, ASAP1, EEF1G, PTBP1, BRCC3, MAPKAPK2, GSTP1, RPL38, BOLA2, SART1, PDCL3, MAP2K1, CHCHD4, SACK1D, B4GALT5, MTA1, CASP9, TUBG2, ITPR3, DOCK1, MAP2K3, CCT2, ATP5PD, CCAR2, RBMXL2, PEBP1, EIF3A, SMARCA5, HSPA1A, STK38L, ADRM1, KLF11, FANCI, DHPS, PKM, RIOK3, SH3KBP1, CAV1, BAG2, HSPA4L, PRPF31, PTPN1, TMED10, TUBA3C, DLG1, CORO2A, EIF3CL, KARS1, KRT2, TIMM44, GRN, ABCE1, DENND4C, ATP1B3, PDP1, PGK1, PFDN2, ATAD3B, GAB2, NPM1, CDC42BPG, ACAP2, ANXA1, SLC25A22, BRIX1, TPP2, CSNK1A1L, ACOT7, CAPZA2, DDX6, HAT1, TRIM21, RPL36AL, CORO1C, EPCAM, PIK3R2, PPM1B, USP5, CD2AP, SNRPD3, RIN1, TUBB4B, AP2B1, RPL18, HSPA8, KDM1A, STIP1, STAT1, POLR2L, NRAS, ARHGEF5, MAPK7, YWHAQ, RPS6KA3, SLC25A5, MAP4, RPL22, ANXA3, HSPH1, RPL23A, ZNG1F, SH2D3C, PRKCG, PPID, HSPA1B, DNMBP, CSNK1A1, TUBG1, SPIN1, ERRFI1, MAP3K6, SLC39A7, MGST1, BCLAF1, RAB35, CD151, MYLK, VAT1, ATP1A1, CTTN, MTO1, POLR2B, SRRM2, RPL5, NUDC, ARPC4, AP2A1, SRBD1, SRP19, EIF3F, H2BC3, CKAP5, CAVIN3, MRPS14, PRKACB, VDAC2, EDC3, ALDH3A2, MRPL43, GDI2, DNAJC10, RALBP1, CDK9, SLC25A1, NHSL1, RPL6, MPP7, RPS6KA1, EEF1B2, MRPS33, PPM1G, MRPS35, MAP2K2, IER3IP1, CDC37, ST14, EBNA1BP2, DUSP6, MTUS1, CPT1A, AMY1A, VAPA, RPL10A, CANX, GNAI2, CSNK2B, PAFAH1B3, PRPF6, USP24, DHX29, GCC2, CHPF, TTC17, ASAP2, ATP2A2, HSPBP1, VPS29, SLC35G1, AP2S1, WASL, HSP90AA1, ACTG1, KCTD5, TUBA3E, AKAP9, MRPL11, SYNJ2, RPL10, YWHAE, ERF, CHERP, DDX24, HSD17B12, MAPK8, HSPD1, SEC61B, ABCD3, PFDN1, ELOC, RPS27, PABPC4, ABCF1, ARPC3, RPL13A, SLC25A10, RALA, RAB5A, PRKDC, HDAC1, DDX10, GRB10, PDPK1, TUBB, DNAJA1, SF3A3, BCAR3, PRKAR1A, OTUB1, RPL36A, DCP1A, CAPZA1, BCL2L1, TTLL12, PGD, UBC, ARPC5L, SHMT2, YTHDF2, DOK2, TPM3, CKB, MAPK1, ANXA5, MRPS15, TMEM43, STK38, NHSL3, DHCR24, RPLP1, PFDN4, KANK2, CRABP2, SMN1, CCP110, UPF1, SKP1, MRPL16, RRP15, H3C15, ADH1C, GPX8, CD9, SEPTIN7, USP34, PTGES3, WDR77, SACK1H, STK39, ZNF638, LRRK1, MRPL53, LRPPRC, CMPK1, PSMC4, ERH, PROCR, EIF2S1, PRMT5, COX4I1, UQCRQ, DDB1, RPL39, NAP1L4, ARHGEF35, CYC1, ANKRD28, SMPDL3B, ATP5F1E, ANKS1B, BMS1, RPLP0, NQO1, RPS18, UHRF1, VBP1, RBMX, RASA1, TFAM, H2BC14, RNGTT, PPP6C, HNRNPU, PIK3C2B, DCAF8, IVNS1ABP, PKP1, EGFR, DDX42, EIF3H, MAP2K5, GNL3, CWC25, EIF2S2, MRPL18, MRPL10, RP9, PDCD2L, SLC25A18, SAPCD2, CORO1B, ANXA6, HSPB1, PAF1, PPP2R1A, MRPL12, DHX9, TBC1D7, CDK11A, ATIC, USP10, DDX46, NT5C2, RPL15, RCN2, ERLIN2, SURF4, MRTO4, ITPRID2, GAB1, RPL12, CEPT1, CAD, LEO1, CPSF3, GPS2, MRTFB, RDH11, H2BC12, PDCD4, EIF6, PSMC3, CEP89, PSMC6, TMA7, ACSL3, PAK1, RPN2, TELO2, PAFAH1B2, TUBA1B, CHAF1B, PHLDB3, FNTA, SPTAN1, ACTR3, AGPAT5, MRPS27, GNB1, HNRNPDL, LMAN2, KRAS, SNCA, TOP1, UBE2N, MRPS34, HLA-B, AHNAK, PRKAR1B, RPL4, RBFOX1, SCRIB, H2AC18, HNRNPR, G3BP2, THAP11, MRPL45, FAR1, PRKCI, MT-CO1, AXL, CALM1, H2BC18, ACOT9, RPL37A, IKBKG, CAMK2G, H1-2, ZYX, SLIRP, ZNG1E, UBA1, MAPKAPK3, SNRPN, EIF3M, AHSG, GOPC, SOCS1, SRSF6, HNRNPA3, WASF2, BRAF, WARS1, IQGAP2, PARD6B, EXOSC3, NCKAP1, HYOU1, ELMO3, COTL1, MRPS18A, PSMC5, RANBP2, TRIM26, NONO, UQCRH, RPL35, H2AC6, RTKN2, GMPPA, SSR1, NKAPL, DOCK4, SART3, RPS6KA4, HMGB3, TUBGCP2, GRAMD4, EPN3, ARHGDIA, AIMP1, MTNR1B, RBFOX2, RANBP10, RRBP1, H2BC5, REPS1, TUBB8, STT3A, TRIM25, MRPL49, PSMD3, ARL1, TNS3, POLD1, DNAJA2, HNRNPL, HNRNPA0, EFTUD2, ABI1, LBR, SF3B1, RPLP2, SLC16A3, PFDN6, CD2BP2, TNK2, G6PD, TRIP6, MAP3K5, HPX, H2AC20, ARHGAP42, NPM3, ADAM10, DNAJB1, PSTPIP2, MRPS2, RPL10L, AKT1, PPP2R5C, MRPL42, HSPA6, OGA, VCL, RAPGEF1, LLGL1, NUBP2, TIMM50, CDCP1, MMS19, KHDRBS1, RPL7A, RALB, RPL8, PHB1, RPL9, H2AC7, S100A4, DCAF1, PCBP1, HNRNPA1, CAPN1, PRKCE, PRDX2, MAPK3, POLRMT, RPL7, CDH1, H2BC21, HMGA1, CFL1, HDGF, TMEM33, COX6B1, MRPL15, MAT2A, DHX15, ATP6V1A, PABPC3, ACTN4, RAN, COP1, CHUK, SNRNP200, DUSP1, MRPL50, CAMK2D, P4HB, SNRPD1, DNAJB11, CTNNA1, EPS15, DOLPP1, IDH1, CCT4, PRKCA, HNRNPA1L2, H2BC13, QPCTL, MAP3K2, ARHGAP45, RPS6KA2, EEF1A1, ATP5MK, H2BC12L, H1-0, TBCA, GLG1, MAD2L1, SEC24A, FBL, MICALL1, PPFIBP1, DIABLO, PHLDA2, DLST, CCT7, YWHAZ, TMOD3, JAK1, H3C1, SRSF4, ELMO2, H2BC9, CCAR1, TUBA4A, RHOA, COQ6, IPO8, RPL32, UBE2NL, SOS1, VAV1, PRAG1, MYBBP1A, RPS20, HIGD1C, ARPC1A, TRIM27, HMMR, MRPL28, DBN1, RAB5C, PPP2CA, H2AC4, ATP5MF, EIF3C, HNRNPF, TRIM72, DDX17, RAB18, CDK1, IPO4, GSN, DUSP4, FANCD2, CLNS1A, MTHFD1, ATP5IF1, TFB1M, TUBB2B, MRPS17, EZR, SRC, YTHDF3, ANXA2, DCAF7, NES, H1-10, MAP4K1, HLA-C, DSTN, PARP1, H2AC14, SKIC8, FBXO2, PRMT1, ARAF, RPL3, GIT2, DDX39B, SNRPB, ELOB, AGAP3, MYO1D, PLAU, MYO1C, PTPRR, CAT, ATP5F1B, CLIC1, ZNG1A, MSH2, PRKD1, ATP5F1D, RPL21, DDA1, SH3GL3, BLK, COPA, LAP3, CAMSAP3, SPTLC1, CRK, IQGAP1, MRPS5, DCP2, TUBA1C, DUSP9, ARHGEF7, SNRNP40, ELAVL1, EDC4, TCF25, RGS12, SH3BP1, MGST3, RPL24, S100A6, PAPSS1, CD44, SDC1, ARF4, USP9Y, PRKAA1, HADHA, GSTO1, MBP, WIPF2, ATP5ME, RNPEP, AARS1, ATP5PB, SEC23B, PPP4C, LIN7C, DPM1, MTA2, CDC73, HLA-A, PTK6, PRR5, USP27X, PTCD3, PPIA, GNB2, MYO5B, CSNK2A1, RPN1, MOB2, HSPA5, RHOC, GNAI1, AKAP11, SLC2A1, RPS13, MCU, PRPS2, TMED4, TRIP13, C1QBP, CARMIL1, TSEN34, EXOSC1, NEDD8, RAP1GDS1, SLC16A1, ZNG1B, ITSN2, CNBP, RBM10, NXF1, FAM120A, CCT6A, PSME3, SAFB, DYNC1H1, GAA, JUP, PFKFB3, PDAP1, DECR1, EXOSC8, CS, U2SURP, ETF1, PRPF8, DNAJA3, TUBB6, CBL, ARHGAP32, CCT8, PSMD14, PTS, NOLC1, TCP1, SRSF7, PRKCB, MRTFA, FGR, FGFR1, HUWE1, PPP2CB, EML3, TRAF2, CAPZB, MRPS7, GRHPR, ITGA3, DOCK5, MRPL24, GDI1, MRPL3, PIK3CB, SEC16A, PPP6R3, HSP90B1, MRPL39, FXR2, TSG101, NCK1, GTF2F1, POP1, BAD, PHACTR4, TIMM13, CDC42SE2, ICMT, YWHAH, LIMA1, ISG15, MAP3K14, MRPS12, LAMTOR3, TUBB3, RPL18A, ATAD3A, NUCLEOLIN, CCDC6, RPL35A, EIF3K, SOS2, RPS26, ITGA2, EIF1AX, H2AC11, FLII, PPP6R1, PRKCZ, DHX30, USP15, MAGT1, NOC2L, ABLIM1, ATP5MJ, AP3B1, CDH3, YWHAB, CTNNA2, RPL27A, SEC61A1, MRPL38, PPP2R2A, MRPS6, TRIM28, CHD4, PRDX1, RPL19, SHC1, HACD3, RCL1, MVP, RPS21, PDHB, PABPC1, PYCR1, EIF3E, BIRC6, PSMC1, SCO1, PXN, PRDX6, MZT2B, MT-CO2, MAPK14, MRPL22, DDX23, PTPN12, FAT1, PRPS1, EIF3I, TUBB2A, ILF3, H3-5, USP9X, HSP90AB1, GDF15, MYO6, CSK, SQSTM1, DPP7, ATP5F1A, SDC4, SF3B3, SLC25A11, AKAP8L, LYN, DDX21, EFHD2, H2AJ, MRPL47, ACTBL2, PDLIM7, NIPSNAP2, CHEK1, AMY2A, CYCS, GRWD1, RPL23, AP3D1, POR, BMX, PARD6G, COX7A2, ARAP1, MRPL2, RPL28, NCLN, H2BC15, MZT1, NF2, RBBP4, PABPN1, NEMF, EIF4B, ANKS1A, UBXN1, LUC7L2, KEAP1, KDELR1, EIF3L, TVP23B, RPL27, TLN1, MLF2, RCN1, RB1CC1, ARHGEF6, WIPF3, RBMXL1, PKP3, NCBP1, RPL37, NKAP, GYS1, PTPN6, NIPSNAP1, TPP1, WASF1, LEMD3, PRKCD, PTK7, MRPS28, TMED5, OBI1, CALU, FKBP5, ABCF2, PSME2, NEDD4L, PPL, GEMIN4, MAPRE1, HNRNPCL1, TUBB4A, WDR6, EIF3B, SLC25A3, CAPNS1, G3BP1, GCN1, COX6C, GAREM1, TPI1, RAF1, TUBA1A, NPEPPS, KIAA2013, NFKB2, TRAF3, SMARCA1, LUC7L, OTUD4, DNM1, MRPS22, PPM1A, CRIP1, MRPL23, IMMT, ARCN1, CDK11B, H2BC11, PHB2, PGGT1B, H3-4, HSDL2, NME1, CTR9, H2AC12, MEPCE, SEC61A2, PAK6, NUP188, MRPS21, TANC2, USP11, CCT3, PPP2R5E, TMPO, CBLB, PSMD11, PTK2, ARPC5, UBE2O, PPP2R2D, PRPSAP2, DSG1, RAB1B, FTSJ3, CYB5R1, ATP5PO, UQCR10, AMY2B, ACADVL, TOMM34, SERPINH1, WDR26, C1orf35, HCK, COXFA4, MRPS23, PTPRA, BDH1, EIF1AY, LMNA, REEP5, RBM17, DDX47, TECR, AP1G1, SLC3A2, HDAC2, ELK1, H3-3A, TIMM9, TJP2, RPS27A, CRKL, WDR1, PSMC2, ERBIN, HSPA4, NAP1L1, MRPS31, PEAK1, MARCKSL1, ATP5PF, LCK, AP3M1, GIT1, PCK2, DSP, HSPA9, IPO9, RPL13, HNRNPA2B1, PPP1CA, SLC7A5, LPP, USP7, EPHA2, CAV2, COX5A, MYLK2, RBFOX3, KANK1, MRPL44, HNRNPC, VPS37B, HIGD1A, ELK4, HMGB1, RPL11, RBM28, PLOD1, FDPS, DDX41, ERLIN1, PRNP, MAGEB2, SHOC2, RCC2, WDR13, SET, RARS1, FLNA, LLGL2, TUFM, EIF3G, MKNK1, YES1, XRCC5, SF3A1, ILK, SFPQ, FXR1, ACTR1A, HNRNPM, RHPN1, TAMM41, PLEC, MRPL4, DNM2, SEPTIN9, RPL34, PYCR2, MARCKS, ACTR2, RPL36, SLC25A4, ARGLU1, AP2A2, IARS2, FUS, LTBP1, BCAR1, AHSA1, PLPBP, EMD, MTMR14, TWF1, KSR1, TOMM22, MAP3K7, CDC42, GAK, TMED1, RBBP7, NME2, HINT2, SGPL1, ERC1, SUGT1, ATP6V0A1, SFN, ALDOC, APOBEC3F, SMARCC2, ARAP3, SNRPD2, BCAP31, H2AC25, FAM117B, PTDSS1, PSAT1, DSG2, LZTS2, SF3A2, EEF2, H1-3, LAD1, SSR4, RPL26, HOOK2, PIK3AP1, YWHAG, WWC1, LEMD2, GRB7, TXNDC12, EIF4A1
